Source: Rummagene, which extracts columns of genes from supplementary tables. Genes are given as human symbols even where the study used another organism, and not in the table's order.

Genes (18): STK10, CD81, ARHGAP9, NLRP12, NCF2, RAC2, ITGB2, FYB1, OSM, SPI1, ADA2, DPEP2, CEBPA, GMFG, APBB1IP, CORO7, TYROBP, RHOB
Column: Table1.xlsx-Sheet_1-Only_GSE73754

Genes (9): LAPTM5, TLR1, RGCC, MARCKS, CRISPLD2, NCF1, NFIL3, AP1B1, ARHGAP27
Column: Table1.xlsx-Sheet_1-Only_GSE100927

Genes (6): ST8SIA4, CSF3R, CTSS, TLR2, CYTH4, MNDA
Column: Table1.xlsx-Sheet_1-73754_AND_100927

Paper: PMC11310936
